Paper: PMC13692731
Source: Rummagene, which extracts columns of genes from supplementary tables. Genes are given as human symbols even where the study used another organism, and not in the table's order.

Column: bg6c00101_si_001.pdf-0-Gene_CVID
Genes (40): ALB C11orf98 CALU CD2BP2 CLTB CTTN EFHD2 H1-3 H2AC20 HCLS1 LASP1 MPHOSPH10 MYH10 MYL12B PALM2AKAP2 RCN2 RPL11 RPL13 RPL19 RPL23 RPL23A RPL24 RPL26 RPL29 RPL32 RPL36 RPL7A RPLP2 RPS11 RPS12 RPS16 RPS21 RPS24 RPS25 RPS6 RPS8 TMOD3 TPI1 TPM4 TUBB4B

Column: bg6c00101_si_001.pdf-1-RPS3A
Genes (41): BACC1 BCL7A CAAP1 CALM1 CBX3 CCDC86 CCN1 CNBP CNN3 DCD DNAJC9 DPY30 HBB HMGA1 LRRFIP2 MAP1B MYH9 MYL6 MYL9 NEXN PDZD11 PHF10 POLR2I PTEN RPL17 RPL27A RPL35 RPL8 RPS17 RPS23 RPS27A RPS4X RRP15 SAP30BP TF TOP1 TPM4 TSR1 TUBB YWHAB YWHAZ

Column: bg6c00101_si_001.pdf-2-CLTA
Genes (42): AATF ACAN ACTB AHNAK AKAP12 ALDOA CAVIN1 CFL1 CKAP4 DAXX DEK FMOD FTSJ3 FUS GSTP1 H1-10 HBA1 HSPA9 HSPD1 LDHA MPHOSPH6 MYL6B NASP RCN1 RPL18A RPL21 RPL22 RPL31 RPL7 RPS14 RPS18 RPS2 RPS28 TAF15 TCOF1 TPM1 TPM3 TUBA1B UQCRH VDAC1 VDAC2 ZNF185

Column: bg6c00101_si_001.pdf-3-EEF1A1
Genes (41): AARS1 ACTA1 ATP5F1A BCAS2 C1orf35 CAPZA1 CCT2 CCT7 DDX10 ELOB ENO1 EWSR1 FSCN1 GAPDH H1-0 HNRNPA1L2 HNRNPA2B1 HNRNPM HSP90AA1 HSP90B1 HSPA8 HSPB1 INO80E MED4 MRFAP1 MT2A NACA PAWR PGK1 PKM PPIA PPP1R18 PSME3IP1 RBM17 RPLP1 SKP1 SRP14 TCOF1 TPM1 TUBB6 YBX1
